Paper: PMC9258194
Source: Rummagene, which extracts columns of genes from supplementary tables. Genes are given as human symbols even where the study used another organism, and not in the table's order.

Column: Table_2.docx-0-Target
Caption: were then synthesized as 20–25-base pair DNA oligonucleotides (Integrated DNA Technologies, Newark, NJ, USA; **Supplementary Table S2**)  Click here for additional data file
Genes (8): CCL2, CCL7, CD14, CXCL1, GAPDH, IL12A, IL6, NFKB1
